Paper: PMC13655697
Source: Rummagene, which extracts columns of genes from supplementary tables. Genes are given as human symbols even where the study used another organism, and not in the table's order.

Column: v1.xml-TABLE_2-Protein_name
Genes (9): MT-ND6, MT-ND3, MT-ATP6, MT-ND2, MT-ND1, MT-ND4L, MT-ND5, MT-ATP8, MT-ND4
